Paper: PMC11735343
Source: Rummagene, which extracts columns of genes from supplementary tables. Genes are given as human symbols even where the study used another organism, and not in the table's order.

Column: RISA-45-128.nxml-TABLE_8-Failure_mode
Genes (9): PLAC8, SUPT20H, F11, C2, NUCLEOLIN, C5, C6, C9, C3

Column: RISA-45-128.nxml-TABLE_9-Unnamed_0
Genes (8): C3, C6, NUCLEOLIN, C2, SUPT20H, C5, C9, PLAC8
